Paper: PMC11401901
Source: Rummagene, which extracts columns of genes from supplementary tables. Genes are given as human symbols even where the study used another organism, and not in the table's order.

Column: 41467_2024_52119_MOESM1_ESM.pdf-9-Protein
Genes (6): ANKLE2 ZBTB22 TFPI NLRC5 STK11 AP3S1
